Paper: PMC4651280
Gene lists read by software from the paper's tables and supplementary files (Rummagene). Names were converted to human gene symbols, whatever the organism studied; row order is not kept.

Column: ijsc-08-155.nxml--Gene
Caption: expression was calculated according to 2−ΔΔCT method (24). The primers used are listed in **Table 1**  List of primers used for the evaluation of transcription factors, apoptosis-related genes and lineage-specific markers in cultured WJMSCs by RT-PCROCT4SOX2NANOGBAXBCL2p53p21PPARγFABP4LPLRUNX2OSTEONECTINBMP2YWHAZ
Genes (11): BCL2, YWHAZ, SOX2, RUNX2, BAX, LPL, TCEAL1, POU5F1, BMP2, NANOG, FABP4
